Paper: PMC4441299
Gene lists read by software from the paper's tables and supplementary files (Rummagene). Names were converted to human gene symbols, whatever the organism studied; row order is not kept.

Column: ijo-46-06-2293.nxml--Gene
Caption: analysis of 92 tumor metastasis-associated genes and 4 candidate endogenous control genes was performed. **Table I**  Effect of honokiol on the expression of human tumor metastasis genesKISS1TIMP4KISS1RTP53CXCL12CCL7IL18MMP7VEGFCFGFR4
Genes (10): CCL7, CXCL12, FGFR4, IL18, KISS1, KISS1R, MMP7, TIMP4, TP53, VEGFC
